Paper: PMC8976113
Gene lists read by software from the paper's tables and supplementary files (Rummagene). Names were converted to human gene symbols, whatever the organism studied; row order is not kept.

Column: 10689_2021_Article_284.nxml--Unnamed_0
Genes (9): ATM, BRCA1, BRCA2, CDKN2A, MLH1, MSH2, PALB2, PMS2, STK11

Column: 10689_2021_Article_284.nxml--Germline_mutation
Genes (5): KIT, MLH1, MUTYH, NF1, SDHA
